Paper: PMC8711851
Source: Rummagene, which extracts columns of genes from supplementary tables. Genes are given as human symbols even where the study used another organism, and not in the table's order.

Column: LSA-2021-01216_TableS2.xls-Transcription_regulator-Upstream_Regulator
Genes (20): FOXO1 EGR1 TCF3 FOXO3 SMARCA4 CEBPA TCF4 STAT6 CREB1 GLI1 MEF2C PPARGC1A KLF4 CEBPB NFE2L2 TP53 MYC SOX4 TP73 JUN
